Paper: PMC4942090
Source: Rummagene, which extracts columns of genes from supplementary tables. Genes are given as human symbols even where the study used another organism, and not in the table's order.

Column: pone.0157463.s004.xlsx-Sheet1-Unnamed_1
Caption: genes and 271 upregulated genes in large waves compared to that in medium waves. (**S1 Table**)  Significantly differentially expressed mRNAs in large, medium, and small waves.(XLSX)  Click here for additional data file
Genes (1068): PPM1K, BTBD10, TRIP12, BGN, SCNN1B, ARHGEF12, P2RY1, S100A10, CDH2, LY6E, TP53INP2, VAT1, KLK7, CPEB4, MIEF1, KRTAP6-1, NUDT6, POU2F1, MAN2A1, PRKAG2, KRIT1, SOWAHB, MEGF10, DPYSL2, HERPUD1, TPM3, RABEPK, CLDN10, DGAT2, GPAT4, CNFN, RPTOR, UBR2, MFN2, TAF12, DCAF1, JMJD1C, VAT1L, QSOX1, IGSF9, MTUS1, ARHGEF28, PLCG2, HAT1, NUP155, PPIL3, HEYL, RAD54L2, TMEM86A, BTF3L4, NELFE, MINPP1, CTNNB1, ECD, BARX2, CABLES1, USP6NL, PTCHD1, FBXL20, FCHO2, RUFY3, HMGCL, ARHGAP18, NSFL1C, CTTNBP2NL, PMS1, FLG2, ATP5PF, SLC5A1, PEG10, STAM, KRT1, PFDN6, SNX7, KRT74, CTNNA1, ADGRA2, MCFD2, ABCF3, TCEAL8, ATP7A, SLC35F2, EXOSC4, PRSS27, PSAP, PTPN13, METTL13, USP2, G3BP1, CENPN, SMAD2, DNAH10, CKB, POF1B, ANKH, IPO5, LCE6A, TPM1, TRIP10, GLTP, SNX3, CPQ, FANCI, SLC6A15, TRPM6, STX16, PUM2, GABRP, MSX1, ING1, PIGC, RFXANK, FABP9, LDAF1, GPR137B, OXSR1, ADCYAP1, KLK10, MITF, HPGD, IFT122, ELOC, LMO2, ANKRD22, JMY, PACSIN2, SMG1, ARFIP1, TMEM164, CRAT, TSC22D3, GSTP1, PHACTR1, CEP250, EIF3L, ELOVL7, PPP2R1B, MBNL1, TOM1L1, FOSL2, MAPK8, AIFM2, KIF2A, TMTC1, CRABP2, SNX8, KCNE1, EFNA5, ELOVL1, TSPAN33, RPS21, RBKS, TSFM, NIBAN1, PDZK1, TNPO3, SERPINB2, LDHA, LRRC42, RAB18, LAT2, S100A3, TET2, MAN1A2, STARD3, GGA3, KRAS, RECQL5, PEX19, SBSN, CTDSP1, CHST11, TMEM147, DNAJC6, KBTBD12, LTBP1, SSTR2, ALAD, COMMD8, FITM1, MYO6, TRANK1, EIF5A, DIPK1C, GSTA1, BSDC1, KLK5, UBE2B, ELP2, ZNF143, RC3H1, BAG6, UNC5A, OPTN, TCF4, MMD, LNX1, RAP2A, FLNB, ASB9, MTMR2, ATP6V0A2, CSNK1G2, YOD1, TM2D3, EMC1, ARHGAP26, SEPTIN7, LYNX1, TBP, CRTAC1, DDX49, CSE1L, MARF1, FTH1, LRRC8B, NVL, EIF4B, SLCO1A2, ID1, MPC2, NONO, CYP24A1, CSTA, STARD5, NEB, LMBRD2, SLC67A2, WNT3A, KDM5C, ASPRV1, RAP1GAP2, MCOLN1, CLK3, KPNB1, PECAM1, KTN1, ZNG1B, DIRAS2, CHD9, HSD17B3, GALNT12, CHP2, KRT71, DYNC1I2, RORC, PKIB, SMC3, SLC20A2, DEGS2, AGL, PPP1R2, ATP6V0A4, HTRA1, EBPL, ABTB2, FLNA, SERPINA12, USP32, TSGA10, VCF1, RANBP1, F2RL2, ALDH1A1, MFAP3L, CWF19L2, STAC, DUT, SCEL, ZNF175, ENDOV, MCTP2, LPIN2, ST7L, CADM1, SLC36A2, CDK7, RAF1, WDR20, SRSF6, B4GALT3, INPP4A, CERS4, WFS1, SLC6A9, LAS1L, CSGALNACT1, AHCYL2, ARID5B, IL13RA1, NBEAL1, LRRIQ4, TCHHL1, EAF1, IDH3A, BTAF1, CAMSAP2, MT2A, MMP1, MEA1, DYNC1LI2, MDM2, PADI3, TMSB4X, TIMP2, NRBF2, CCDC51, STC2, KRT72, RASSF6, DOP1A, SYTL3, CNOT4, MRPL30, PCP4, KIFC3, TREM1, SLC38A2, GGCT, HDHD2, FRY, DSG1, BZW1, SLC25A37, AASS, CHP1, ARHGAP12, FKBP11, ZNF106, NTSR2, CSTF2T, VAMP4, LMCD1, ADGRL2, MATR3, PCMTD1, ATP13A4, CFAP36, ROCK2, RNF170, GIT2, MPP1, SAMD8, LEF1, NUDT11, DOCK4, COPA, FOXO3, AMMECR1, ELK3, KRT38, SMPD3, ZCCHC17, KLHL20, PYGL, LANCL1, ABLIM3, DNAJC13, GAN, BASP1, PABPC4, RBPJ, VGLL4, IMMT, MRPL42, SLC5A9, SRP68, GM2A, ASB3, PAN2, CHEK2, EHD4, MED30, ATF3, PTGR1, ZNF692, TMEM231, CLIC1, VSNL1, GPRC5A, ABCF1, STRA6, TATDN3, HES2, STT3A, GALC, ZBTB37, WDR89, YME1L1, GRIA3, ACTA2, TMEM182, CSNK1A1, AREG, HNRNPK, GNG2, ZBTB26, PSME4, MRTFB, GPSM2, S100A14, ATP6V1D, TXNRD1, PRDM5, LRP6, KRT23, OXR1, GPCPD1, EYA3, RNF144B, DCTN4, DLD, RASAL2, RNF214, SLF1, KLF6, MGST2, KLHL7, CREBRF, GPNMB, ABCA1, ATP6V1E1, CAND1, RALGAPB, FADS1, CYLD, SOS2, CARF, U2AF1L4, TMPPE, STAT6, ANK3, HOMER1, ZRANB1, ENO1, NAA20, ANO3, PTPN3, MAPK8IP1, RNF41, TRPV3, BAZ2B, GPR160, ESYT3, NDUFA13, PRDM1, POLR2E, SETD5, DAZAP2, ACSL1, ITPR2, FRS2, MON2, GADD45A, TTLL5, UBE2H, CDNF, KCTD5, EPPK1, GSN, TAX1BP1, RHNO1, ATOSA, PPIP5K2, GNPDA2, TMEM254, PHF6, PSMD12, YAP1, TENM4, STRN, KCTD20, LRRFIP1, HS3ST1, OSGEPL1, FNDC1, VDAC2, PATJ, TGM5, NEMF, GRAMD2B, MVK, BABAM2, NUDT9, MGP, SPATA7, TAX1BP3, TMEM41B, SNCAIP, NOTCH2, BBS9, MLH3, HAUS2, DDX3X, NUDT12, EIF4G3, OSBPL9, BAZ2A, SLC25A39, KPRP, ACADVL, KAT7, LARS1, VPS33B, SREK1, DMD, MIB1, CHGA, PPP4R3B, PBRM1, CDC42BPA, CA13, SLC23A2, SDCBP2, PLPP4, PPFIBP1, ZNF276, CTSV, MPP2, ZFYVE19, LYPD6, KPNA6, CHMP3, MRPL11, POLR1B, OCIAD1, RGS7, ARRDC3, KIAA1671, PREB, THBS1, DOCK9, BPNT1, KCTD15, RBP4, ANKRD12, R3HDM2, TSPAN12, SPP1, ANAPC16, HERC4, PSMB2, NARF, ENTPD3, GTF2I, RAD51D, SPAG9, CAMTA2, ANKRD27, ZC3H11A, THOC6, KLK6, ANXA11, SPTY2D1, KRT16, NIN, ZFX, EIF5, FUBP1, PTPRE, TRPC1, HIPK3, EDEM2, TRMT10C, KRT10, DDX39B, ATP1A1, F3, RGS3, XPNPEP1, CLSTN3, WDR7, MORF4L2, TRIM33, ZFYVE27, PTGFR, KAT6B, SERINC2, GJB3, RMND5A, TJP2, SERINC5, MLF1, ACO1, ARHGAP24, TGM6, NFAT5, PSME3, TARS2, CPSF7, CTSH, ERN1, PPP1R12A, BTBD3, GPX2, EPB41, NDC1, TSPAN14, IFRD2, INTS2, RPL8, CPXM1, KLHL18, FBXO38, SYNCRIP, HADH, GHRHR, RRAGC, PTK2, CTHRC1, MT4, SLC5A8, KLC4, SLMAP, ALDOB, SIRT1, ATP6V0A1, SEC31A, ANXA1, ATF7IP, CENPF, FMNL2, INTS14, TUBB3, RASSF3, ATP5F1A, MAT2B, WDR1, TCHH, FNDC3A, SMARCD2, GJB6, MFSD11, PNISR, KRT80, VPS13A, TPRKB, NRN1, SRP72, TRIM16, CELF3, PTP4A2, RGS5, CEP63, TENT5A, RPS6KA6, ATP6V1B1, ABHD16A, MTF2, TRIM45, ITGB4, CCNJ, SLK, TNNI3, VPS37A, SORBS1, DPT, MTFR1L, SPG21, CCDC171, B4GALT6, ARHGEF19, SPPL2A, KRT19, MAP3K7, CBY1, GOLGA7, PRMT5, CHFR, AAAS, VAV3, USP9X, SYT11, FHL2, TSPAN3, LMBR1L, VPS13C, FGF1, PIK3CB, NDUFS1, PNPLA8, ZNF664, SEC23B, CISD2, KRT26, SPINK5, FGF22, API5, NCOA3, NLK, TSPAN7, KLHL2, SERPINA1, CHD1L, ARL15, ZRANB2, GPATCH2L, PKM, HSF2, BRAF, IRGQ, FAP, JKAMP, ACTBL2, SERPINE2, CD164, AZIN1, FYCO1, FLAD1, FBXO32, TMEM229B, AHCYL1, PIK3C3, UBE3D, SPOPL, ZNF410, PREPL, ZFYVE1, HMGB2, EIF4H, SLAIN2, DHX38, LMO7, RBM3, PRDX3, COG4, BRPF1, ENC1, ARHGAP44, RPS6KA3, NCOA1, PEX14, PLOD2, ASAP3, TOE1, HAX1, TM4SF1, EPGN, ARCN1, HEATR5A, MAP2, FGD4, CREB3L1, CKMT1B, HMGCR, BMP1, FAM120B, RAB5A, PDZD2, RNF111, ID3, RBM5, AFAP1, FMN1, FAM184B, SLC15A1, LMO4, S100A13, HOOK3, VPS54, MAFF, NPM1, FBXO28, ANAPC13, CA2, PIK3R1, NAP1L1, ACP3, EIF4G2, PEX11A, CREG1, IGBP1, TIA1, MAP3K13, ELOVL3, DNAJA4, MICAL2, MEGF6, TNIP1, NOL10, TIPRL, CEP112, FGF21, NENF, FAM135A, MYO5C, VASP, RDH11, CAPG, SLC4A7, EIF2S3, TASOR, KRT27, PHC2, CHMP4C, KIF21A, COL17A1, RASSF8, DCTN1, IFT20, TUBB2A, CNST, TNFSF18, NECAP1, SH3D19, SMYD3, GDF11, TIGD3, WDR35, PRPF40A, SERF2, TNK2, CUL4B, CDS1, MIA2, MBOAT2, CLDND1, NDRG2, ACSF2, IDH3B, WDR47, KCTD7, PIR, SLC6A14, TMEM135, SLC9D1, RALB, MIER1, PHTF2, RBM39, RAB30, TSPAN13, LIN9, KLK12, PLPBP, MCL1, USP11, PIWIL1, RHCG, ATP2C1, CGGBP1, EDEM1, PCBP2, AQP9, PI15, AMBP, DCTN2, TNKS, SFT2D2, KRTDAP, NPTX2, RPLP1, EPC2, TRAK2, SPAST, DNAJC7, DDX1, DUSP5, ANGPTL4, RAB27B, SLC43A2, RRAS2, SLC19A2, MSL3, PPP2R3B, HBS1L, DBR1, CCT6A, CLHC1, GSTCD, UGDH, PARM1, ATAT1, ST3GAL3, RPS27, NFATC3, PTPN14, DENND4A, PLAAT3, UBE2D1, PPP1CA, SCCPDH, PTPRH, TARBP2, MYH6, AP2M1, LYSMD3, BRD8, PPP3CA, THBD, CCT7, SLC4A4, SNW1, NFE2L3, CTCF, CLCC1, VCPKMT, ELAPOR2, MEF2A, MRPL49, MARK3, TCF12, RAPGEF4, TRIP11, RUSC2, DIS3, NRBP1, PNPLA1, FBXO11, CTH, ALDH2, OXCT1, PCGF2, SLCO3A1, TGM7, KCTD4, GPR155, RARB, TP53INP1, ABCB7, SAC3D1, CNN2, AARS1, WASHC3, TCP11L2, MAPKBP1, HEATR5B, ART3, WLS, MYCN, ESF1, ENTREP3, KCNJ13, SLC36A1, NDFIP2, PLTP, MYO1B, PRDM15, RPL36, WDTC1, CHMP2B, ADD3, SLC39A8, UBE2O, DLC1, NEGR1, TRIM59, C2CD2, TAGLN2, BRWD1, HADHB, CCNQ, PANK3, FHL3, RAB5B, SPRR1A, FERMT2, NIPA2, ARHGEF1, SP4, PRXL2A, WDR27, EPG5, P4HA1, RPL28, CCT8, CRYAB, CLDN12, SLCO4A1, ATP6V0B, UEVLD, MMUT, PPT1, CTSL, MOCS2, HARS2, PARP1, GKAP1, TEAD2, PTN, EXPH5, UBL3, KRT2, SUN2, UBP1, CRYM, UBE2D3, KIF1B, RAPGEF6, IGF2BP2, MARCKSL1, ATG9A, TBCK, PFKP, ZFAND6, EHF, ORMDL1, SECISBP2L, RICTOR, USP45, ZNF800, NCAM1, EZH2, CASP14, LRCH3, MUC15, KLF7, LAMA3, SLCO5A1, PDZD8, SLURP1, KRT14, NEK6, ATRIP, CCT3, DLG1, APH1B, SUSD6, FMR1, RASA2, SDHA, PLBD1, PPP2R5B, ZDHHC20, OSBPL1A, ADAMTS1, CDH3, HNRNPR, ANKRD13C, TMEM9B, RNF34, MTSS1, LAMB1, ADGRL4, PEPD, UGGT1, COTL1, RAB31, PAM, TTC14, TRIM10, SACK1C, RCAN3, OTOS, CENPI, MAPRE2, CUX1, FAM13C, DPP8, ANXA7, PLCXD2, POGLUT3, CDC25B, OS9, CLEC16A, FBXW7, ITPRID2, TIPARP, DIAPH1, S100A16, LYG2, GPAM, RANBP10, NABP1, PON2, PSMD5, EPHA4, ATRX
